Paper: PMC3435503
Gene lists read by software from the paper's tables and supplementary files (Rummagene). Names were converted to human gene symbols, whatever the organism studied; row order is not kept.

Column: msb201236-s3.xls-Table_S1_txt-Gene_name
Caption: Supplementary Table S2
Genes (286): DUSP23, ENTPD3, INPP5D, SBF1, IMPA2, DUSP21, OCRL, MTMR12, PTPRN, HINT2, PTPA, PLPP6, PPP1CB, CDC25A, SYNJ1, MTMR4, NT5C2, INCENP, PPP1R3B, DUSP28, MTMR7, PTPN5, PTPN1, PFKFB3, PTPRS, EPM2A, DUSP1, PLPP4, CDC14A, RNGTT, PPP1R16B, PPP1R2, ATP6V0E1, PDP2, PALD1, PTPRG, PTPN6, TNS3, DUSP3, DUSP10, ILKAP, PTPN12, FIG4, MTMR6, DUSP18, PPP2R3B, DUSP29, SYNJ2, CDC14C, HDHD2, PPP1CA, CABIN1, CIB3, PPP5C, NAP1L1, PTPRT, MINPP1, SGPP1, PTPRR, ACYP1, MFN1, DUSP5, PPA1, PDXP, PTP4A2, PFKFB2, NUDT6, PPP1R14B, IMPA1, PRG2, PPP2R5B, DUSP11, PPM1F, PPM1E, INPP5F, PTPN18, PTPN9, PTPN22, PLPPR5, ACP1, DUSP2, SSH1, PLPP1, ENTPD6, CDC14B, INPP5A, PTPDC1, NUDT11, BPNT2, PPP2CA, G6PC3, GET3, PPP1R1A, ATP6V0E2, PLPP7, NUDT10, PPP1CC, LRGUK, PHACTR3, NAP1L3, PPA2, FHIT, MFN2, PTPN14, PPP3CB, INPPL1, PPTC7, LHPP, PFKFB4, PPM1D, INPP5E, MTMR8, SACM1L, CIB2, PPP1R8, PTPRJ, PPP4C, PTPRZ1, NUDT14, NUDT3, PPP1R7, PP2D1, HINT1, STYXL1, NUDT4, ITPA, PTPRM, PPP1R3A, PPP3R2, ACYP2, CANT1, MTMR1, PPP2R3C, MTMR9, PTPRD, MTMR10, PPP1R1B, PPP3CA, RWDD2B, ENOPH1, NUDT8, PUDP, PLPPR2, DUSP19, INPP5J, PTPN3, PTEN, DUSP14, ENTPD4, PLPP2, PLPPR4, ALPG, PTPRO, TPTE, CFAP36, ALPP, ALPI, PPP3R1, ACP2, PPP3CC, PSPH, PPP2R2A, MTMR2, PTPN7, PPP6R3, ANP32A, ENTPD1, PPP2R5C, PTPRN2, CTDSPL, PLPP3, G6PC2, PPM1B, DUT, ANP32E, TPTE2, PTPN2, CTDP1, CHTF18, PPM1A, ENTPD2, PPP2R5E, PTPRH, PPP6R2, DUSP12, DOLPP1, PLPP5, PPP1R1C, DUSP22, PPM1G, PPP1R3D, CTDSP2, RWDD2A, PXYLP1, TNS1, PTPN21, ACP5, DUSP8, PTPN11, NAP1L4, PPP1R14D, CDC25B, PPP1R3C, PPP2R5A, DUSP26, PPM1L, PTPN13, PHACTR4, PPP1R16A, PTPN23, MTMR3, FBP1, SSH2, ACP4, DUSP16, PPP2R1A, PPP4R1, ENTPD8, PPP6C, PPP1R14C, PTPRF, ACP6, ALPL, PPM1M, PPP1R12B, PHACTR2, SGPP2, PPP1R14A, CDKN3, NT5E, SET, PPP1R3F, MTMR11, PHACTR1, INPP5B, PPP2R2B, ENTPD5, G6PC1, PPP2R3A, PDP1, PPP2R2D, PPP2R2C, DUSP4, PTP4A3, PPEF1, PPM1K, MTM1, ACP3, BPNT1, CTDSP1, NAP1L5, HDDC3, PTPRC, PTPN20, PPP2CB, PPP2R5D, PTPRU, MTMR14, ENTPD7, ANP32D, ANP32B, PPP1R12C, PFKFB1, PPP1R12A, PTPRA, DUSP9, PTPRE, NUDT5, PTP4A1, PPP1R11, FBP2, SBF2, PPP2R1B, PPP6R1, PPEF2, PNKP, CDC25C, PPM1J, DUSP6, PTPRK, SSH3, INPP1, NAP1L2, DUSP7, CDC20, PPM1H

Column: msb201236-df6C.xls-Foglio1-Unnamed_0
Genes (8): PTP4A1, PPP1CA, PTP4A2, CDC25C, PPP2R1A, DUSP18, PTPN21, PTPN3

Column: msb201236-s1.pdf-0-Entry_name
Caption: Supplementary InformationSupplementary figures S1-6, Supplementary tables S1-5
Genes (37): PPP2R1B, PTPN21, PTP4A1, DUSP4, CTDSP2, PTPRS, CDC25C, PPP5C, PPP1CA, PTP4A2, CDC25A, PPM1B, PPP1R12C, PPM1L, DUSP7, PPP1R3C, PPP1R14D, PTPRC, DUSP3, PTPRA, PTPRR, MTMR8, MTMR2, PPP2R5D, PTPRN2, PPP3CA, PTPN9, DUSP18, PTPA, PTPN1, PPP1CB, MTMR4, PTPN3, PPP1R11, PPP2R5C, PPP2CA, DUSP1

Column: msb201236-s1.pdf-1-Protein_A
Caption: Supplementary InformationSupplementary figures S1-6, Supplementary tables S1-5
Genes (19): HSPG2, SIK1, MAP2K3, SHC1, MAP2K7, GRB2, GAB1, BCL2, MAP2K4, PRRT2, MAPK8, SRC, ZHX2, DAPK1, RPS6KB1, XYLT2, AKT1, AMBRA1, TNFRSF1A

Column: msb201236-s1.pdf-1-Protein_B
Caption: Supplementary InformationSupplementary figures S1-6, Supplementary tables S1-5
Genes (20): BCL2, MAPK8, ZHX2, SIK1, SHC1, MAP2K4, XYLT2, MAP2K3, GRB2, GAB1, MAP2K7, SRC, HSPG2, AKT1, AMBRA1, RPS6KB1, DAPK1, RPS6, PRRT2, RAF1

Column: msb201236-s1.pdf-2-Unnamed_0
Caption: Supplementary InformationSupplementary figures S1-6, Supplementary tables S1-5
Genes (11): PPP2CA, PPP2R5C, DUSP29, PTPN1, PPP2R1A, PPP3CA, PPM1B, PTPN9, PTPN21, MTMR2, DUSP4
